Paper: PMC3444510
Gene lists read by software from the paper's tables and supplementary files (Rummagene). Names were converted to human gene symbols, whatever the organism studied; row order is not kept.

Column: v1.xml-TABLE_1-TLR2-dependent_genes_that_areinduced_by_Pam3Cys
Genes (6): CSF2, CSF3, CXCL8, ICAM1, IL6, SELE

Column: v1.xml-TABLE_1-Genes_that_are_notdetectably_expressedin_HUVEC
Genes (13): CCL2, CD28, CXCL10, IL12A, IL18, IL1A, LY96, MIF, NFKB2, PTGS2, SKI, SMAD3, SMAD7

Column: v1.xml-TABLE_1-Unnamed_6
Genes (25): ACE, BAX, BCL2, BCL2L1, CD34, CD40, CD68, CSF1, CXCL11, CYP7A1, EDN1, FAS, FN1, HMOX1, IKBKB, IL15, LTA, NFATC3, NFATC4, PF4, PTPRC, SELP, STAT3, TGFB1, VEGFA

Column: v1.xml-TABLE_1-Unnamed_9
Genes (20): AGTR1, AGTR2, C3, CCL19, CCL3, CCR2, CCR5, CCR7, CD19, CD3E, CD4, CD40LG, CD80, CD86, CD8A, CXCR3, CYP1A2, FASLG, GNLY, GZMB

Column: v1.xml-TABLE_1-Unnamed_10
Genes (21): HLA-DRA, HLA-DRB1, ICOS, IFNG, IL10, IL12B, IL13, IL17A, IL1B, IL2, IL2RA, IL3, IL4, IL5, IL9, LRP2, NOS2, PRF1, SYK, TBX21, TNFRSF18
